Paper: PMC12162451
Gene lists read by software from the paper's tables and supplementary files (Rummagene). Names were converted to human gene symbols, whatever the organism studied; row order is not kept.

Column: 18_2025_5752_MOESM1_ESM.docx-1-Antibody
Genes (5): BCL2 DDIT3 HSPA5 P4HB USP5
